Paper: PMC6530069 (part 2 of 3)
Source: Rummagene, which extracts columns of genes from supplementary tables. Genes are given as human symbols even where the study used another organism, and not in the table's order.

Column: 12864_2019_5802_MOESM3_ESM.xlsx-4th_Interdigit_-_Darkgreen_-_2-name
Genes (178): LRPAP1, EEF1B2, RPL37, RPL32, RPL7, RPL10A, SLC16A9, RPLP1, SPRING1, ANK3, RPS20, ALDH7A1, FUNDC1, VOPP1, PABPC1, EEF1D, OSBPL9, ADGRL2, MRPL13, RPL23A, MFAP2, ZNF462, COL3A1, LDB2, PEPD, RPL7A, CCND2, BICC1, MSX1, DAB2, SH3PXD2A, PRXL2A, PCDH18, TPT1, VDAC1, RPL9, PHGDH, ZNF423, GALNT1, SNAI1, MYH10, MTURN, NENF, RPS15A, LDAH, COLEC12, RPS27A, PRRX1, PITX1, RPS12, CST3, VIM, RPS4X, RPLP0, ATP5PF, SDC2, SERPINF1, RPL29, REEP5, MMP2, PRRX2, DKK3, TTYH3, CDH11, CALD1, SDK1, TSPAN6, RPL37A, TMEM26, MAB21L2, RPS8, RAI14, FN1, FARP1, DDR1, RPL12, SMARCA1, RPL19, MT-CO3, GLO1, COL5A2, TRAF3, SYNM, SLC25A6, PCDH11X, RBP5, SLC38A2, PLXNB2, RPL6, ERP29, TESC, RPL8, RPL23, RPS27, RPL13, RPL11, LRRC17, RPS26, MT-ATP6, TSC22D1, MTDH, RPS24, EVL, ID2, KMT2E, TIMP3, VSTM4, SNAI2, RBM5, RPL31, SYNE1, APP, ALDH1L2, BCL11A, ITM2B, ADAMTS3, RPL28, COXFA4, ASXL3, RACK1, RPL3, RPS15, XRN1, ARID5B, RPS3A, EIF3E, MT-CO1, ATOH8, NRP1, RPS6, ATOX1, RPL39, FBLN1, AKAP12, RPL21, CDK5RAP2, TBX2, EEF1A1, NFIB, COMTD1, OLFML3, RPS14, MAB21L1, BASP1, SULT1E1, NREP, MYL9, EEF2, UNC5C, RPL10L, PNRC1, DAAM2, HAND2, RPS7, TOP2B, ISL1, TBX3, CHODL, OGN, DLX5, ZNF593, FGFR2, FTH1, ZFHX4, PDE5A, MAFB, RPL26, RPL22L1, HOXD13, C12orf75, RPL27, RAB11B, SPARC, CSRNP3, HOXD12, TWIST2, FAU, RPS3

Column: 12864_2019_5802_MOESM3_ESM.xlsx-Late_Chond_-_Darkblue_-_3-name
Genes (390): FERMT2, PDRG1, GMPPB, MATN1, PGM1, IRX1, DNAJC9, SNU13, SSU72, TMED2, SPTBN1, PMP22, STMP1, YIPF5, PLAC9, DNAJC1, ACBD3, SH3BGRL3, APBB1IP, GCAT, SELENOS, MAP1LC3C, ARL1, ETS2, ECRG4, KNOP1, ACBD7, THBS1, SLC25A36, FIBIN, TCP1, STK26, CHRDL1, SERPINE2, PGAM1, PLSCR1, HSPA8, SRPX, HIF1A, TSPAN3, NOP16, COPG1, PSMG3, TMEM9B, PXDN, EIF5A2, SERP1, B4GALT4, CCN1, RAB28, SEC31A, FKBP9, SAR1B, COL11A1, NSUN5, NET1, SEC61G, USP6NL, RERG, GOT1, SLC25A5, CCT8, PYCR3, SSR2, CD59, SLC16A1, ALDOC, ATP1B3, GPX7, NOLC1, SRPRB, USO1, LDHA, TMED7, KDELR3, BMAL2, CNMD, IQGAP2, COL9A2, USP46, H2AZ1, GALE, HSP90AA1, SEC61B, ANGPTL1, TKT, WWC3, COX7A2, CC2D1B, PPP1R17, COPE, LIMD1, FGFR3, CMPK1, CANX, DDX18, TMEM254, HM13, CTTNBP2, CA2, FKBP14, TMEM208, NOP58, AP3S1, MOB2, SKAP2, ATF4, TPI1, ARFGAP1, MACROH2A1, CNN3, SH3BGRL, GPHN, ECD, PLPPR1, TMEM258, CDR2, SGK3, PKM, SERPINI1, WWP2, HSP90B1, NEDD9, ZCRB1, P4HB, CCN2, LRRC59, NOPCHAP1, FBXO34, PFDN1, LMO7, SRP14, DNAJC3, STXBP6, FGFR4, CDV3, SAR1A, KIF26B, ID2, DAD1, SEC23B, SEC13, NME2, LRRC17, RDX, TRIB2, PAICS, SNTB1, PRKCA, RRBP1, CD24, ANXA11, HSPH1, PAPSS1, SOX6, RPL38, UGGT2, MPC1, CDO1, PYCR1, COL2A1, RPS13, MGAT5, CREB3L2, RLBP1, PAPSS2, NOP56, LMAN1, EPYC, LASP1, ATP2B1, FAM162A, NPHP1, P3H4, PRDX4, CCDC80, SNAI1, ARF5, SDCBP, GOLT1B, TXNDC5, ANOS1, CCT2, VDAC1, COL9A3, ETV1, PRELID1, LGALS3, EIF2B3, PSD3, SRP54, BMPR1B, GYG1, PSMD7, PPIB, S100A10, TIMM17A, LIFR, COX17, C1orf21, COQ8A, MRPL23, BCCIP, HSPD1, FGFRL1, RPS19BP1, SNRPG, ANXA5, TM9SF3, MTDH, ATAD2, SORBS2, PALD1, NDNF, FGFBP2, CDK2AP1, TIMP4, IL16, ACAN, SOX9, CYCS, TFRC, P4HA2, NKX3-2, DMD, NIP7, UBA7, SOX8, MATN4, ACP1, RPA3, GFPT1, SDC4, XBP1, AHNAK2, TMEM167B, SNORC, MEF2A, NINJ2, SLC4A7, PXYLP1, SEMA3D, PXDC1, ZFYVE19, AVEN, HDLBP, SLC35E3, ARSH, KIF21A, EIF4A2, WDR12, SEC11C, LDHB, KDELR2, SSR3, SRP9, FKBP7, SULF1, SCIN, GAPDH, GFUS, RPN1, FAM114A1, THOP1, HYPK, VPS25, CTH, FYN, ENO1, SDC2, GXYLT1, PDCD4, PPFIBP1, DDX5, EGR1, SASH1, SRP19, ASPH, SRPRA, CA8, MBNL2, HMGN1, NPM3, SLC41A2, COL9A1, YIPF4, TPM3, CRTAP, PLOD2, ARPP19, POLR2F, C5orf24, KLF2, FGFR2, GNL3, RUNX2, COPB1, UGDH, CD99, TFG, ARPC5, PDIA4, C11orf58, P4HA1, GPI, TRIO, GORASP1, GLT8D1, COL27A1, STK38L, ACO1, COPA, MANF, LLPH, RAB3IP, BPNT2, CYTL1, MGST1, DDOST, UNC5C, ZDHHC20, PCM1, FZD9, LMCD1, ADSS2, RAB1A, UBL3, SLC31A1, COL15A1, RASL11B, PTTG1IP, SRGAP1, SELENOM, SEM1, DACT1, TMEM47, UACA, SLC16A3, RSL1D1, SDC3, NUCLEOLIN, TMEM263, RPS29, LRRC20, NSUN2, ARFGAP3, SSR1, UBXN4, SLC35B1, UXS1, POGLUT2, MIF, SERPINH1, CNBP, CDK6, ARCN1, SPCS1, TMEM167A, PDIA6, PDZRN3, IDH1, DAAM2, GNG5, PTN, LSAMP, CAPZA2, SDF2L1, UGP2, JARID2, FBXO9, LIMD2, FRZB, PGK1, ROCK2, TMED10, MYO10, GJA1, VCAN, BDH1, GNPNAT1, ATP5MC3, GORASP2, ACTR3, PIEZO2, BTG1, COPB2, SOX5, CTHRC1, PYGL, C5orf15

Column: 12864_2019_5802_MOESM3_ESM.xlsx-nsCT_-_Maroon_-_4-name
Genes (139): TCF12, LOXL2, CACNA1G, SMARCA2, TSHZ2, PXYLP1, ARL5B, TWIST2, GAPDH, CRISPLD1, RAI14, ASPH, MXRA8, MMP2, NREP, VEGFD, RHOJ, FOS, COL5A1, PLOD2, ELK3, EGFL6, AIMP1, P4HA3, HOXC10, ZFHX4, DAB2, EFNB1, AKR1D1, ARHGEF6, PHLDA2, DKK2, GNG10, MAP1B, ID2, NIBAN1, DBN1, SPARC, KAT6B, EML4, SALL1, NEXN, ADGRG6, FHOD3, LBH, KCNJ2, YPEL2, PDGFD, TOP2B, CNKSR2, FILIP1L, GPX7, FHL3, MFAP2, ANO5, TGFB2, PCDHGA2, ZFHX3, FSTL4, MXRA5, CTHRC1, ECRG4, RHOB, PLOD1, PRKAG2, TUBAL3, SEMA3A, CNN3, BCL2, PITX1, MAB21L1, TGFBI, PEX2, TXN, ARL6IP5, FOXP2, WSB1, SCG5, PHLDB2, HSPA2, RND3, SERPINF1, MEOX2, ALCAM, COL1A2, HOMER2, GAS2, MYL6, RSPO3, PDZRN3, FBLIM1, PPIB, GNG11, SH3BGRL, CDH2, DPYSL3, DCN, ETS2, SCP2, TENM3, ADD3, GLIPR2, KERA, ERG, ST3GAL1, DUSP1, TPM1, GPM6B, LY6E, GLT8D2, CYTH3, LDB2, STRA6, KIF21A, PCDH11X, DDRGK1, BDNF, AQP1, MARCKS, QDPR, TRIO, COL12A1, PTX3, LMX1B, WNT11, OGN, ARPP21, MYLK, ATL1, CD99, ANOS1, PDGFRA, FLRT3, SHISA2, LSP1, TTYH3, NBL1, PPFIBP1, ALLC

Column: 12864_2019_5802_MOESM3_ESM.xlsx-Cycling_-_Darkred_-_5-name
Genes (183): KIFC1, CENPL, KATNA1, JPT1, DEPDC1B, FZR1, SETBP1, HYLS1, HSP90AA1, SMC4, CDC27, KPNA2, CKAP2, BPTF, CCNB3, NCAPD3, LRRCC1, NDC80, TUBA3E, NSD2, LMNB2, KATNBL1, CENPT, TOP2B, KIF11, CCNB2, STMN1, TACC3, ASPM, CEP55, PLK1, NEK2, SKA2, COL5A2, INTU, TUBA1A, HMGB1, BIRC5, KIF14, PRPF38B, RPAP3, SGO1, FOXM1, HAUS1, PRC1, AURKA, MKI67, KIF18A, NDE1, NUF2, ARHGAP11A, CENPE, PNRC2, CDCA3, MTFR2, CNTRL, HAUS8, FEN1, KMT5A, ZFHX3, ARL6IP1, CENPW, CEP85, POC5, RUMY1, CEP170, KIF23, RACGAP1, CKS1B, CDK1, UHRF1, KIF15, DEK, CENPF, MIS18A, DCK, NUSAP1, AKR1D1, HOXD12, ODF2, TICRR, CENPN, PBK, UBE2S, HMGN2, INCENP, XPO1, KIF20A, NUP50, KIF4A, SPDL1, MRPL51, TNFSF10, BUB1B, H2AZ1, KNSTRN, HOXD13, RANGAP1, CENPK, EZH2, HMGN5, BUB3, PPP2R5C, ZFHX4, UBB, HOXC11, PLK4, SASS6, UHRF2, SMC2, KIF2C, LMNB1, CENPQ, SLX4IP, PCNT, TIPE1, TTF2, NUCKS1, NCAPD2, HOXD11, SFPQ, PDS5B, RAN, KIFAP3, FBXO5, HMMR, CCNF, LBR, SLU7, CCDC15, PTTG1, AFAP1, HJURP, ARHGAP19, TMPO, NCAPG, G2E3, HMGB2, ERCC6L, MAD2L1, TPX2, RAD18, CDC20, LTBP1, CENPC, SLTM, CDKN3, CENPI, TERF1, CDK5RAP2, FANCL, HMGB3, GTSE1, BCLAF1, HP1BP3, CENPH, NCAPH, ECT2, BUB1, RAD21, CASP3, CENPU, CIRBP, MELK, SKA3, SPC25, LGR5, H1-10, DIAPH3, TOP2A, CKAP5, UBC, DLGAP5, TUBB, MCPH1, UBE2C, MIS18BP1, DYNLL2, TRIM59, U2SURP, PRRX1, TTK, BRCA1

Column: 12864_2019_5802_MOESM3_ESM.xlsx-Interdigit_-_Green_-_6-name
Genes (65): LTBP1, TMEM100, TSHZ1, MANF, CYTL1, RND3, SNAI2, COLEC12, EBF2, TSPAN6, MTURN, EBF3, CCDC80, SDC3, EGFR, TMEM26, CXCL12, NICOL1, OLFML3, CYBA, MACROH2A1, PITX1, CRLF1, EBF1, LSAMP, LBH, LAMA4, FN1, LIMD2, RARB, GSTM2, HIPK2, HIC1, VAPB, ALDH1A3, MARCKS, SAMD11, MMP2, CRISPLD1, HIC2, MXRA5, ANGPT1, APCDD1L, MDK, MYH10, RHOJ, BASP1, TSHZ2, RAB34, SELENOP, HHEX, ENPP6, HOXD13, PMP22, LY6E, IRX1, ADAMTS1, SVIP, GAP43, ATL1, TNS1, OSR1, MFAP2, RSPO3, IL11RA

Column: 12864_2019_5802_MOESM3_ESM.xlsx-Smooth_Muscle_-_Orange_-_7-name
Genes (304): SDC2, SLC25A3, SSR1, RPL38, RPL7L1, NME2, ARPC4, KLF6, TBXA2R, NPHP1, VDAC2, CHCHD2, UBXN6, NUDT16L1, YWHAZ, NPM1, PPIA, PFN2, CCT6A, COL4A1, SELENOP, COPS3, CAPZA2, MYOM2, ALDOC, ARPC5, ACOT7, ACAT1, SNRPE, MDH2, P4HB, PSMA1, CARHSP1, RARRES2, NHERF1, NIFK, CTNNA1, PA2G4, HDLBP, MAK16, BID, RPS13, PDCL3, CYTH3, NUCLEOLIN, TMED7, KICS2, POLR1D, GPC4, ACTA2, S100A10, SLMAP, PHPT1, CTTN, OSBPL6, EHD3, CNBP, UBE2V1, SNAI1, KNDC1, SET, CNN2, THY1, LLPH, MDH1, PCDH18, ACTR3, CACYBP, NOTCH1, UBA52, EIF1, HSP90B1, CCT7, ANXA6, LAMB1, NDFIP1, TPM1, RBPMS2, SDC4, EIF3I, NCALD, MYL12A, MOB4, SEC61B, UBB, MIDN, LSP1, JAGN1, PFDN1, ERLIN2, IL13RA2, TIMM17A, NMRK2, NOTCH2, DNAJA1, MPC2, MSN, PDIA4, SNU13, HSP90AA1, MAP4K4, ZFAND2A, KPNA2, TMSB4X, UBE2L5, IL1RAP, RPN1, CAPZB, DSTN, SPCS1, MCTS1, HSPA4L, SNRPF, PHLDB2, LDHB, FN1, MED22, EIF3J, LFNG, NIP7, ATP2B4, SNX3, TXN, TMSB15B, CANX, SLC25A5, CSDE1, LYPLA1, ITGB3, GSPT1, CDC42, TAGLN, RPS19, MESD, SH2D3C, CCT4, RCN2, LAMTOR5, HSPH1, APLP2, GNG5, METRN, TIMM9, CNN3, TUBB6, ETS1, TPM3, PKM, ATP6AP1, MAP3K1, MARCKSL1, OLA1, RPS28, COX7A2, ARPC1B, PSMC5, RAP1A, PDIA6, TMEM51, SERP1, BOK, ARPC1A, PSMB3, NMT1, ARHGDIA, TMBIM4, COX5A, FKBP5, NOLC1, ATP5MK, PTPN9, ERP29, COX7C, HSPE1, RTN4, ATP6V0C, CYBA, ITGA4, ELOVL5, CORO1C, EIF4G2, MYL9, RERG, SPCS3, MANEA, ARPC2, TMLHE, TSPAN18, DNTTIP2, PTP4A1, AFAP1L2, PARP1, COTL1, TMEM9B, SNRPG, CDV3, UCHL3, CMTM3, PABPC1, VCL, NFYC, MTPN, RPN2, CNIH4, ATP1B3, YWHAQ, NPM3, ARPP19, UBE2A, FKBP4, UQCRH, TAX1BP3, SRI, CYCS, RPL6, LYAR, PPIB, PXDN, ATP6V1G1, NRP1, ATP5MF, IMMT, MARCKS, OAZ2, ALDH1A2, KANK4, LAMA4, KARS1, EBNA1BP2, CCT2, RSL1D1, PSMD6, TPM2, IDH3A, PDLIM5, HSPD1, MANF, RERGL, ACTB, ADAM12, BIN1, RAB7A, BRI3BP, CHMP6, YWHAH, TWF2, NAP1L1, SSR3, ITGB1, ST3GAL1, POMP, SRPK1, ALAS1, SNAI2, TGFB1, EDNRA, NOP58, ATP5MC3, FERMT2, ITGA9, ATP5MG, ROMO1, TIMP3, SERPINH1, SREBF2, ARPC3, CALD1, HSPA8, ITM2B, AGPAT5, WDR1, CYFIP1, TMEM258, TPM4, CD81, KPNB1, SSR2, TMED10, PRKAR1A, CAPZA1, TTYH3, MYH9, SEC61G, GNAI2, NES, BMS1, PSMA7, ACTN1, EIF5A2, ITGAV, ADAM10, VIM, GSN, YWHAB, PDLIM1, SLC35B1, OAZ1, EIF5, MVB12A, PRDX1, MYL6, GJC1, FKBP1A, NDUFB1

Column: 12864_2019_5802_MOESM3_ESM.xlsx-Distal_-_Yellow_-_8-name
Genes (573): SNRPE, HSF2, HMGB2, PTMA, COMMD5, NUP37, DHFR, ATP6V1G1, RFC1, SRSF1, SNRPD1, SMC2, DNAJC7, SLC25A32, HNRNPM, TERF1, TK1, POLR1F, ANP32E, TMPO, RPL32, TUBA3E, DECR1, TFAP2B, HJURP, PARP1, OLFM1, MAD2L1, VRK1, KHDRBS3, RPS2, FKBP4, LHX2, CCT2, MRE11, TRMT1L, POC1B, CAPZB, MCM6, EMG1, RPL3, DAAM1, SUMO3, PSMC3IP, DENND1A, KIF2A, PTP4A2, YTHDF2, NUP58, RPL30, SRRM1, KIF4A, EIF1AY, EXO1, C12orf57, HNRNPA3, ENOX2, ASNS, NAP1L1, SRSF5, HSPE1, GAR1, ATAD3A, MCTS1, MSX1, TOMM20, MAP1B, TKT, EZH2, MRPS27, CENPH, NCAPG, NUDT16L1, DHX33, CKAP2, PAICS, ARHGAP18, PA2G4, IPO7, CACYBP, SUV39H2, MAGOH, EIF4H, SDC1, MED6, FKBP3, PBK, ADD1, FKBP5, NDUFB10, SEH1L, H2AZ2, LSG1, RBM34, POLE3, LARS1, USP1, EIF2S1, MTHFD1, CENPS, SUPV3L1, TUBA1A, SP3, HOXA13, TXNDC17, BARD1, BCL7A, LUM, CA9, XPO1, RELN, AKAP1, LRPPRC, RAB20, EXOSC2, ATP5IF1, HDGFL2, NCBP2, PAK1IP1, PRICKLE1, RPL23, PLK4, EBNA1BP2, MBD3, H1-10, RPS8, FASTKD2, ERH, TST, ASPM, CDK1, BID, MAPRE2, DACH1, GABPA, CLSPN, HNRNPH3, SF3A3, SERPINI1, RTEL1, RPL29, BRD7, NBL1, MAP2, LMNB2, MRPL58, KIF15, YBX1, MATR3, ORC6, WDR3, SF3B5, GSN, HOXA9, FUBP1, TUBB, DNAJC2, MRPS11, MIF, HNRNPU, GMNN, SNU13, YWHAH, RAD21, GGCT, NELFB, NDC80, PCCA, SLC75A1, NMRK2, APP, NSD3, CHEK1, SESTD1, CTBP2, PLCB4, CPSF4, PSMA7, HDGF, LSM5, RUVBL1, TCP1, PPP1R17, SEMA5B, ITPA, RPA3, RIF1, MSRB1, MAPK11, ACLY, RGS10, AXIN2, CXXC5, PPFIBP2, NASP, PHIP, SNRPG, EXOSC7, PCBD2, FTSJ3, BMS1, NUSAP1, TRUB2, POLR1D, ATP5MC3, ORC1, NEK6, SET, TYMS, KALRN, RBM19, EEF1A1, AATF, GEMIN5, GSTA2, PCNA, NDUFAF1, MRPL40, CUEDC2, PPIL1, RACK1, HPF1, KLHDC4, POLR2J, RAD51, RPL15, CHD7, DENR, HELLS, NUCKS1, PTGES3, PHF20L1, CDCA7L, SETD2, RPL35, HMGB1, TTK, PPIA, MRPL24, ZMYND19, TIPARP, ZC3H13, GNG2, ANP32B, ASPG, LHX9, BBIP1, CPXM2, BSG, RNF122, JAG1, SELENOH, HOXA11, UBA52, HNRNPH1, TYW3, MKI67, MTPAP, ASAP2, TCIM, MYBBP1A, MDH1, NPM1, TAX1BP1, NDUFAF4, IL17RD, CCAR1, SMC4, FEN1, KIFC1, CMSS1, RAN, RPF2, SMARCC1, BRCA1, FZD4, GINS1, DDX1, RPL22, HYCC1, LRRC17, ARHGEF3, ADI1, H2AZ1, HSBP1, UTP3, DDX31, CHCHD4, SF3A1, PSIP1, ZNHIT3, LYAR, RNASEH2B, NSRP1, EIF5A2, PSAT1, CARHSP1, TFDP2, DLX5, PTPN2, DNMT3B, SINHCAF, MRPS21, PTGR2, YY2, KIF18A, SFXN1, EEF1E1, SF3B3, PCP4, CHST14, SNRPD3, DDX27, SLITRK6, GNL3, CSRP2, BTF3L4, KIF26A, MT-CYB, DNAJC9, INCENP, POLA1, NUCLEOLIN, FBXO5, RIOX2, CDH2, WNT5A, RPSA, DDT, PMM2, SMARCE1, MAPRE1, ETV5, RBBP7, SVIL, EIF5, PPIG, DCLRE1A, PSMB2, LUC7L2, COL6A1, EIF4A2, MAD1L1, OST4, THBS4, NOP56, SMC3, ST13, KIF1B, CSDE1, EPB41L2, CCDC59, TSSC4, EPHX2, SMYD2, CTH, MRPL19, TAF15, PRPF40A, FKBP1A, TOP2A, GRK5, TRIM24, USP10, HMGN2, CENPL, RHEB, HMGA2, DPYSL4, RPS21, CCDC12, MYCN, DHX37, PAPOLA, TXNRD3, PHF21A, ZFYVE19, RPLP2, RPS27A, TRAPPC3, HNRNPDL, IRAK1BP1, SRSF2, CANX, CCT8, GNPDA1, ANGPT2, DUSP6, KPNB1, SAMM50, LLPH, UBE2T, CBX5, FARP1, EPB41, SMCO4, OXSR1, YWHAE, MAK16, MCM10, COMMD3, PHF6, SRSF7, LNPK, TCERG1, SRSF3, KAT7, SEM1, RTN1, CNBP, NKD1, PHF5A, NIFK, BBLN, NAT10, HMGN5, SUZ12, RFC3, HSPA8, RPL8, FABP7, RPS7, STOM, SSRP1, LDHB, WFDC1, EDNRA, NSG1, AURKA, SASS6, AKAP12, UHRF1, PDCD11, SLBP, SNRPB, NOP58, RPL10A, NCAPH, RPL14, FAM32A, CIP2A, G3BP1, KPNA4, BUB1, RBMX, NOP2, YWHAB, GTPBP4, RFC4, PALM2AKAP2, RBBP4, RPA2, DGCR6, MCM3, RRM2, FANCL, PSMB4, TFAP2A, TALDO1, NUP85, MRPL39, APTX, OLFML1, CHP1, RRM1, SKA3, HSPD1, HNRNPR, GNAI1, MRPS31, PIP4K2A, SFPQ, LSM3, ANKRD26, MICOS10, UFSP2, KIF2C, NUDT1, NME2, HAUS8, SEMA5A, WBP11, BAZ1B, HNRNPAB, TEX10, RPS25, SGO1, TPX2, TRUB1, RAB4A, OLA1, DBF4, TCF12, CCT5, PWP1, CYRIA, NOC2L, RPL4, DUT, MND1, POP5, CHTF8, IARS1, NDFIP1, PRDX3, TWIST1, PPA1, CCT4, GEMIN6, LBR, TRIP13, PTBP1, ILF2, NAP1L4, TRNT1, PPAT, CENPK, MSH6, WDR43, ZEB1, MCM5, CASP3, ARG2, HNRNPLL, ATAD5, WIF1, LIMD2, LAP3, DNAJA1, TIMM10, SFMBT2, DERA, YWHAZ, NUF2, DEK, LPGAT1, SCD5, PPID, HAT1, DDX24, SYNCRIP, RPF1, HSPA9, TPRKB, PRIM2, TRMT10C, SNRPD2, TOM1L1, ACOT9, CDCA7, RPS4X, NUP43, RFC2, MSX2, TIMM8A, CCT6A, WDR48, CCDC66, RSL1D1, HSP90AA1, CARS1, CDC5L, TAX1BP3, HNRNPA2B1, TSKU, GPC3, CCND1, STMN1, ILF3, NOLC1, EFNB1, SRSF6, DKC1

Column: 12864_2019_5802_MOESM3_ESM.xlsx-nsCT_-_Darkmaroon_-_9-name
Genes (44): HOXD12, BCL6, ANO5, KIFAP3, ENO1, KIF1A, CARD19, CXCL14, BCL2, NCAM1, MEOX2, S100A6, TUBAL3, AKR1D1, ZFHX3, LDHA, NR2F2, C15orf61, NBL1, FSTL4, GNG11, COL5A1, SLC8A3, SMS, RNF220, SCP2, ARPP21, GLIPR2, PRRX1, GAPDH, PLOD1, PBX3, KCNIP1, STRA6, FHL3, TCF12, STMN1, FGD3, SEMA3D, GAS2, MECOM, TCEA2, AGPS, DPYSL3

Column: 12864_2019_5802_MOESM3_ESM.xlsx-Endothelium_-_Brown_-_10-name
Genes (670): TBC1D2, CAV2, GYPC, KICS2, TNFRSF1B, RHOJ, CORO2B, DNTTIP2, LAMTOR5, RGS2, HSPD1, TXNDC5, ATP5ME, GRK4, TSPAN14, CNN2, CREM, RASGRP3, NMRK2, DHRS7, DUSP6, MT-ND3, RAB5C, PITPNB, HDLBP, PLEKHG5, STX2, MCTS1, GDI2, GGT5, RPS24, TRIM71, RAB11A, CYCS, AP3S2, MAOA, DUSP4, MYO6, RPL28, SAMHD1, MT-ND1, CDC42, GARRE1, AHR, SMARCA5, SH2D3C, RPL35, ABI1, SERINC5, MYL9, SCHIP1, EMC3, BSG, MT-CO2, RPE, EIF4G2, PRNP, ADSS2, ATP1A1, NOTCH1, PARVB, DRAM2, IPO11, SLC25A20, PPP1R13B, ATP5MJ, UQCRH, NIP7, DDX5, EHD3, YWHAZ, CBX3, NOVA1, DYNLRB1, CANX, CYBA, REPS1, CD99, RAB7A, MYL12B, SHISA5, APLP2, YWHAQ, NSUN4, GALK2, ECI1, FOXO1, ATP5PB, GCOM1, SOD2, GNAI2, CAVIN1, CNBP, RAPGEF2, NOP56, BTG2, CCDC126, CISD1, MCMBP, TM4SF18, TNIK, TSPAN18, AP2M1, TBC1D4, HSBP1, QKI, COPS9, OST4, CD2AP, MAPRE1, MDH2, DLK1, NME2, ROCK2, NOS1AP, SRP14, CLPTM1L, GATA2, ITGA6, S1PR1, MAK16, CD151, WASF2, EIF6, VPS4B, BLMH, S100A13, DEGS1, CA2, TMSB15B, ACTR2, KPNB1, CORO1C, ARHGEF9, MRPL18, CCT5, PDE1C, HSP90AA1, CNN3, FHOD1, MYL6, SERINC3, DUSP1, MRPL35, TMEM50B, NPL, HIBADH, SMCO4, PFN2, WASL, LRRC8C, TMEM47, MT-ATP8, ARPP19, BTBD3, NDUFAB1, FILIP1, PPP2R2B, FLNB, CTTN, VEGFC, MCUB, ARPC4, ATP5PD, TAX1BP1, FABP5, RAMP3, ATP5MF, UQCRC2, LMF2, PPA1, CTNNA1, RPL23, RPSA, KIF1B, ISCA1, ACTB, THOC7, STX12, SPTBN1, SGMS1, C1QBP, SSBP1, MMD, HM13, CHTF18, GNG11, FAAH, SLIRP, TMED10, IL1R1, VDAC2, PRKAR1A, MGAT4C, CAPZB, ARPC1B, ARPC3, RASSF3, CXCR4, JPH1, LPAR4, ATOX1, VSIR, SRGAP1, NMT1, WDR91, YWHAH, RFC1, NIBAN1, LPAR6, LYPLA1, CD93, RPLP2, PLK2, HAPLN3, ATP5MC3, DFFA, AIP, SLC25A3, LIMCH1, RARRES1, MARCKSL1, ABCG2, UBE2L5, CCT6A, GPX3, RPS16, GRK2, ATP5IF1, NUDT16L1, ITGA9, SASH1, HBEGF, DYNLT3, CGNL1, TMEM131, PDLIM1, PHF5A, MAP4K4, EOGT, DYNLT1, EDF1, EIF2S1, ADD3, ZYX, CALCRL, RPIA, RFTN2, MRAS, COX5A, PDGFB, JCAD, ARHGEF7, RTN4, HPCAL1, SNRPD3, CLSTN1, MICALL1, PHACTR2, TNFAIP1, TMED5, TSPAN33, MRPL15, TIMM17A, ICA1, SLMAP, EIF5A2, TLN1, CRIP2, ITM2A, ARID3B, KARS1, MXRA5, METAP2, F2RL2, DOCK9, MTPN, NOLC1, LAMB1, HOXB7, SQOR, MT-ND6, EEA1, VIM, TCF15, MTSS1, HLX, COPS3, NPTN, ZNF706, MEMO1, PAK2, SLC4A3, CCNYL1, TUBB6, RAB8B, STIM2, FZD6, EIF4EBP1, UQCRC1, TMCO1, KGD4, SSR1, C11orf58, GNL3, UHRF1, CTSA, HMOX1, GJA4, ORAI1, EXOC5, EIF3I, FLAD1, ACP1, STK10, DIPK2B, CHCHD2, PLA2R1, POMP, PSMD10, PDIA4, N4BP2L1, S100A11, RASA3, CDH5, SPTLC2, RBMS1, RAP1A, ZDHHC20, MYL12A, ARL5B, CPE, ARHGEF12, TIAM2, DAZAP1, SRI, SUMO3, IQGAP1, DHODH, DENND10, RAB10, GNG5, LUZP1, FAHD1, COMMD2, TNFSF10, MT-ND4, STAB1, TEK, PGM2, ATP6V1G1, CD320, TMEM128, HACD2, MRPL28, NDUFA8, AFG2B, NRP1, SNRPE, GASK1B, FNIP2, HSP90AB1, SGK1, UGGT1, ATP5MC1, CHMP4B, RPL7L1, RNF13, WBP2NL, SEC14L1, JUP, PHB1, KPNA3, DTNBP1, RNF130, C1D, SNX20, SNU13, PSMC1, DBI, UPP1, EMILIN2, BTF3L4, MEF2A, PPID, DENR, UCHL3, NDUFB4, FTH1, CSTF2, TPM2, LRRC57, ANO5, RNF122, NDUFS7, MPC1, IFITM3, SDHD, SVIL, CEP85L, VAPB, AZIN1, CMTM8, PHLDA2, MEF2C, SDHB, ELMO1, UQCR10, RBM18, TMEM256, VSIG10L, RTF2, ECE1, RAN, RPL5, EIF1AY, CIAPIN1, NUCLEOLIN, LIFR, PPP2R2A, COX6B1, SRP9, PODXL, COL4A1, MT-ND2, LDB2, PMVK, COX7A2, MCUR1, NPDC1, PLXND1, CLIC2, HOXD8, CARHSP1, BTG1, UQCRB, MPC2, RPL38, TIMM8A, HHEX, CD81, ELK3, MTMR12, TMEM223, BAZ1A, ITGB1, COX4I1, TJP1, PROCR, PREX2, COTL1, TCIM, MSN, S100A10, ZFYVE21, ATP6V1D, CCN2, NPM3, TOMM20, THYN1, PGD, DENND2A, HOXD9, MANSC1, FLT1, GLRX5, GMNN, IFNGR1, EGFL6, RAP1B, TMLHE, RAMP2, PREX1, CHD7, SHC1, EDEM3, CFL2, SH3KBP1, FOS, MT-CO3, PHB2, ARHGDIB, NPC2, UBB, DIAPH1, ATP1B3, SHROOM4, SMC5, PAFAH1B1, BTF3, CAVIN2, JAK1, LPCAT3, KTN1, CSRP1, ARHGAP26, TMEM9B, MT-ND5, NTAN1, OAZ2, TBXA2R, CYYR1, NRK, PABPC1, ATAD3A, ETS2, FLT4, IL6ST, F10, BCAP29, IER3IP1, PDRG1, MRPS22, SFT2D1, ANXA6, IDH3A, RSU1, NDUFV3, UBE2G2, ARHGAP29, ARF5, GNB1, GOLM2, IL1RAP, CCT8, UCK2, SERP1, RPS28, SOX18, CDC42BPB, BRMS1L, ARID3A, PPIB, EPB41L2, TARS1, ATP5MC2, CDK5RAP3, LFNG, RCSD1, UBA52, SNAP29, ELOVL5, ARHGDIA, ATP5MK, FGD5, MBNL1, RARRES2, TFPI, TMEM258, COL4A2, IGFBP3, TEC, HSPE1, NOL9, ATP5F1B, GRK5, MANF, PALD1, UQCRFS1, CELF1, SH3BGRL3, ADAM10, COX7C, MYL4, MEOX2, PDHA1, MVB12B, CDV3, TOX2, ANKMY2, ETV6, PFDN1, MEF2D, LMO2, SMIM14, PFDN2, WDR1, RALB, UBE2N, CCDC88C, MARCKS, PSMB1, SSR2, RPS13, C9orf85, EHD4, ANKRD28, EIF4A2, SLC25A6, TGFBR2, PLEKHO2, PTTG1IP, SPCS1, APC, KLF6, CALCOCO2, RPS19, CCDC86, KLC1, SYNCRIP, ACVR1B, CAST, FKBP1A, MYH9, VPS29, RAB27A, PTPRM, KLF2, PSMA6, HADH, CCDC32, RER1, EPAS1, RPS6KA3, EGFL7, CD34, PMEPA1, WIPI1, COX17, CAPZA1, VWF, TIMP3, CAPZA2, SNX7, ACTR3, LAP3, PDE4B, TMSB4X, RELL1, TMEM50A, MAPK6, KDR, FLI1, THAP5, MAPKAPK2, TSPAN6, TJP2, NUDT14, ACOT7, PI4K2B, NPM1, PLVAP, PRELID1, NAP1L4, DSTN, ATP6V1E1, ST3GAL6, RPS23, PLEKHA1, POLR1C, LDHB, RGL1, HK1, RHOB, CNIH1, ETS1, ABRACL, MGST3, HOXA7, DPYSL2, TMEM33, PSMB4, KLHL3, TPM3, PPIA, HSPA8, ECSCR, CAPN11, ITM2B, PLIN2

Column: 12864_2019_5802_MOESM3_ESM.xlsx-Muscle_-_Black_-_11-name
Genes (280): HOXC9, RPS12, WNT16, RPL32, EYA2, CNN3, RPS17, DARS1, EIF5A2, GADD45A, CYCS, BHMT, GHITM, RPL27A, CFL2, ATP5PD, VCP, PPIF, MID1, EIF3I, PITX2, PSMC3, NOP53, CDK6, MT-CO3, BIN1, ZCCHC24, WDR3, PITPNB, RPS21, RPS19, MEF2C, RTN4, ALDH4A1, NPM1, NCAM1, COX7A2, HIPK3, THYN1, RPL36A, FGFR4, USH1C, UBB, ATP5F1B, UBA52, TNNI1, RPL29, GRPEL1, CCT4, ADK, PHB2, NMRK2, RPL30, CD47, GPM6B, RIC8B, CCT6A, CGRRF1, RPS24, EEF1A1, MANF, RASAL2, PDSS1, SALL1, SRBD1, NUCLEOLIN, NOP56, NRBP1, PABPC1, FH, ALPK3, RSL1D1, GNG10, HSD17B7, YWHAE, MCTS1, RPL9, GNG11, DCAF13, LIN28B, RPL38, ATP2A2, MYF6, RPL22L1, MPC2, RPL21, TRIAP1, NAV2, HS6ST1, SNRPG, NOP58, UBXN4, RPL6, TNNI2, RRP1B, MYOD1, NSG1, UBE2L5, PHKB, GLRX5, TUBB2A, CASS4, LIMA1, RAB32, CCT5, OCIAD1, RBFOX2, NES, YBX1, HSPE1, RBM38, RNH1, KICS2, NEXN, FKBP3, ACVR2A, ACTB, CHD7, RPLP1, TMEM47, ZNF106, SHISA2, MYOG, MAPK6, NUDT16L1, RBM24, RPS6, CYRIB, SLC25A4, RPL36, RPL23A, RPS29, RPL7A, RPL8, ZEB1, GINM1, PHB1, ACAD9, CKB, H2AZ1, MAP1LC3A, SYNPO2, PENK, RALGPS2, RPL3, SNRPC, ACTC1, EXOSC2, TCP1, CACFD1, IDH3A, ZFAND6, TOMM5, RPS3, CNR1, MT-CO2, MAP1A, GNMT, KCTD9, RPL37, EYA1, RAPSN, TMSB15B, STMP1, SUMO1, BASP1, GPI, ISOC1, KLHL15, POMP, ARL6IP1, TSPAN9, SNRPD2, AURKAIP1, HSP90AB1, LARP4B, PTPN21, SMG6, WIPF1, NCBP2, COTL1, TMSB4X, CA8, MYL12A, MYL1, NOP2, GADD45G, PSMC6, KRR1, BTG2, WDR4, HSPD1, ATP5MC1, EIF4G2, RPSA, TCF3, RPS3A, BAZ1A, RCN2, GLIPR2, BTF3, SETD7, RPS25, ATP5IF1, ABCA3, FHL2, ATP5MF, PLS3, TOMM7, TGFB2, ETFA, TXN, SNRPE, ACADL, RPL14, ATP5MG, RPL4, TCF15, DUSP14, SNU13, RPS28, PPP1R2, CDK9, TSPO, MDK, TRIM54, RPS20, FRAS1, SS18, RPL23, ANTXR2, RPS7, RPL10A, ITGA6, TNNC2, CELF2, RPL13, SLC25A6, MAP2K2, TOMM22, NDUFV2, RACK1, NCALD, PKNOX1, UQCRQ, PPIA, DNAJA2, AFAP1, HMGB2, NDUFB3, CMTM8, DKC1, RPS15, AKAP9, PPP1CB, NOL12, G3BP1, PDGFD, DMD, MT-CYB, MRAS, AHCY, AKR1B1, MYL4, POLR2F, COMT, MRPL33, MT-ND2, TUBB6, CDV3, CRIP2, EIF4EBP1, KATNA1, RPL28, TFDP2, NPM3, HSPA9, UQCR11, EEF1B2, UBE2S

Column: 12864_2019_5802_MOESM3_ESM.xlsx-Interdigit_-_Lightgreen_-_12-name
Genes (114): PCDH11X, CDK6, GADD45B, SFRP2, NHERF1, ARID5B, RUNX2, VIM, CADM1, EDNRA, COLEC12, FSTL1, TMSB4X, SCARA5, TES, BTG2, WNT5A, GPX3, S100A10, SLC38A2, RBP5, STAU2, BMP2, NFIB, BASP1, HOXD11, MTURN, CCN1, TPM1, RDH10, SDC2, PIK3R3, CST3, TMEM26, ADGRL2, OGN, TRAPPC13, CCDC80, MYOF, SELENOF, LPAR1, AHNAK2, ADAMTS15, ARL4A, ID2, LAMB1, GALNT1, MYL9, PDGFD, PRICKLE1, PNRC1, GPC4, FARP1, NT5DC2, BBOX1, MGST1, EML4, MINDY2, HOXD12, SKI, FIBIN, SYNE1, SYNM, HS2ST1, FGF10, GLUL, JAG1, LIMCH1, TIAM2, PCDH18, NCOA3, AKAP12, S100A6, SELENOP, UBE2H, LDB2, FGFR2, MMP2, DMD, MRPL13, RAI14, FZD4, ITGA8, MDK, ADAMTS1, ALDH1A2, MXD4, OSR1, CDH11, RARB, TCF7L2, CTSV, OLFML3, NENF, CALD1, PABPC1, MSX1, BMP4, SPARC, ELOVL6, VOPP1, CXCL12, SLIT3, SNAI2, PTX3, DHRS3, IGFBP4, AQP9, ADAM10, HIPK2, SFRP1, ITGA9, TEAD4, LAMA4

Column: 12864_2019_5802_MOESM3_ESM.xlsx-Undiff_-_Lightgray_-_13-name
Genes (114): LSM5, COPS5, SNRPB, NUDT16L1, FABP7, CCDC59, HMGN5, CCT5, CCT4, HMGN1, CHCHD2, SMARCE1, YWHAB, NDUFA12, TALDO1, PSMA5, H2AZ1, PRRX1, POLR1D, HDGF, ANP32B, HAS2, ATP5MF, HMGB2, NUDT1, PTMA, CHST9, HNRNPM, UCHL5, PSMD7, GINS1, MRPS23, PRELID1, TCP1, LGR5, CCND1, CCT2, GSTO1, CCT6A, CCT7, NASP, PSMA3, SNRPB2, NUTF2, CBX5, PBK, RSL24D1, SPOPL, MRPL28, RNF122, SCP2, SNRPA1, AKR1D1, SNRPE, HMGB1, SEM1, TMSB15B, PSMB2, LNPK, MCTS1, HNRNPK, PRDX3, GCSH, AIMP2, PDAP1, HSPD1, CCT8, KIFAP3, CLNS1A, CDK1, RFC4, PTTG1, HSPA9, WDR77, RAN, HSPE1, POLR2L, TUBB2A, MICOS10, SNRPF, DHFR, MTHFD1, BMP4, MRPS21, PA2G4, MAGOH, HDDC2, PPID, UQCR10, WIF1, PSMA7, MRPS12, HSP90AA1, PSMB3, CYRIA, HMGN2, FKBP3, TUBA1A, PTGES3, SNRPD1, SLIRP, ATP5MC3, SNRPG, ARHGAP18, PHB1, MCM5, EIF2S1, MIF, HNRNPH3, SDC1, MCM2, NDUFA8, NUCKS1, LSM6

Column: 12864_2019_5802_MOESM3_ESM.xlsx-SFRP2_-_Turquoise_-_14-name
Genes (74): NREP, TGFB2, DACT1, CHGB, COL1A2, SCG5, MFAP2, MDK, MBNL2, RHOJ, ROBO1, VCAN, CREB3L2, NDNF, CTHRC1, EBF3, CD24, JUN, STX7, RASL11B, COL12A1, KAZALD1, SMARCA2, TMEM47, CSRNP1, SH3BGRL, SALL1, TSPAN6, PDGFRA, OSBPL8, CDH11, SHISA2, MATN4, GSC, TRABD2B, BCL11A, PCDH18, EPB41L3, CSRP2, PTN, TSC22D1, SULF1, FOXP2, SFRP2, ANGPTL1, EPHA3, MAB21L2, ARSH, DCN, ITM2B, CHODL, ADH5, PIEZO2, SIM2, EBF1, DBNDD2, CUX1, FRZB, RRBP1, MYO1B, PLAC9, BOC, PDE3B, FIBIN, DUSP7, NEDD9, ASPH, CCDC80, IGFBP2, IL13RA2, IL11RA, FBLN1, SCD5, RERG

Column: 12864_2019_5802_MOESM3_ESM.xlsx-Early_Chond_-_Lightblue_-15-name
Genes (97): ANXA11, CNMD, ERG, PAPSS1, CHRDL1, LTBP1, PIEZO2, RUNX2, CREB3L2, SOX8, IRX1, VIM, MATN4, SLC41A2, KAZALD1, LRRC17, CSRNP1, UBL3, BMPR1B, IL11RA, SLC25A36, HIF1A, ACBD7, TRPS1, TCF7L2, RASL11B, SLC16A3, YBX1, CD24, IDH1, CSRP2, TSC22D1, FGFRL1, PAPSS2, SORBS2, LMO3, ACTN1, VCAN, SOX9, TGFBI, BTG1, TCF24, NUAK1, INHBA, ERC2, MAP1LC3C, SPON1, SOX6, AFAP1, FRZB, GLO1, COL9A3, OAT, WNT5A, EIF3H, GADD45B, FZD4, COL9A2, PNRC1, LRIG3, PDZRN3, SEMA3C, RAB3IP, CDH11, P4HA1, NET1, ATOSA, FLI1, GJA1, SNAI1, WWP2, DHRS3, LMCD1, MGST1, SEMA3D, CHGB, FGF10, SLC4A7, EEF1E1, MPHOSPH8, ETV1, THBS1, SCD5, SOX5, MOB2, RLBP1, CCDC80, SPOCK3, CCN1, NOPCHAP1, DUSP7, FAM168A, HABP4, FAM169A, SULF1, SKI, PSD3
